Gene lists read by software from the paper's tables and supplementary files (Rummagene). Names were converted to human gene symbols, whatever the organism studied; row order is not kept.

Genes (11): CXCL13 IL10 IL13 IL5 IL1RN IL7 IL4 CCL1 IL6 IL2 IL3
Column: ADVS-11-2308077-s001.pdf-2-Target_Control

Genes (9): CXCL1 CCL4 CXCL11 CCL17 CXCL12 CXCL2 CXCL9 CCL3 CCL5
Column: ADVS-11-2308077-s001.pdf-2-Alternate_Nomenclature_1

Paper: PMC11040334
